Source: Rummagene, which extracts columns of genes from supplementary tables. Genes are given as human symbols even where the study used another organism, and not in the table's order.

Genes (6): IL22, IL2, IL10, IL6, IL4, IL17A
Column: v1.xml-Table_1-Cytokine

Paper: PMC3415593
